Source: Rummagene, which extracts columns of genes from supplementary tables. Genes are given as human symbols even where the study used another organism, and not in the table's order.

Genes (281): ACAD9, ACRBP, ACTG1, ADA, AKAP9, AMPD2, ANKFY1, ANKRD10, AP1G1, ARHGAP12, ARHGAP21, ARHGAP29, ASPM, ASTN2, ATG4D, ATRX, AUTS2, B3GNT5, BBX, CALHM6, CAPNS1, CASK, CAST, CBX7, CCNY, CCR5, CD180, CD1A, CD2AP, CD86, CHD3, CISD1, CISD2, CLGN, CLTA, CLTC, CLU, COG4, COL3A1, COL6A1, COMMD4, COXFA4, CPOX, CREBRF, CRIM1, CSF1, CSNK1D, CTBP2, CTSA, CTSB, CYB561A3, CYTH2, DAB2, DCAF1, DCBLD2, DCTPP1, DDHD1, DDX17, DDX31, DHFR, DLG3, DNAH10, DNAJC8, DPH7, DPYD, DZIP1, E2F7, EDEM1, EFR3A, EIF3H, EIF4H, EIF5A, EMC4, EMC6, EML5, EMP1, ENPP6, ENSA, EP400, ERBIN, EWSR1, F13A1, FAAP20, FAF2, FAM217B, FAM53B, FBXO22, FGD5, FGL2, FKBP2, FOSL2, FOXRED1, FUCA1, GBE1, GGA2, GINM1, GLE1, GLIPR1, GLTP, GNPTAB, GON7, GOSR2, GPC4, GPX3, HADHB, HHIPL2, HIPK1, HLA-B, HLA-DRB4, HLA-DRB5, HNRNPA1, HNRNPH2, HNRNPH3, HPGD, HSCB, HSPA1B, HSPA4, HSPA9, HSPH1, IDE, IFIT1, IFNGR1, IFT20, IKZF4, IL16, IMMP2L, IPMK, IVD, KCNT2, KDM3A, KHDC4, KIF2A, KLHL4, KPNB1, KYNU, LANCL1, LARP1B, LBH, LCOR, LPCAT2, LTBP4, MAP1LC3A, MAP3K7, MAPK14, MCTP1, MED13, MIB1, MROH1, MRPL22, MRPL38, MRPL55, MSN, MTERF2, MTMR8, NAPB, NCALD, NCOR2, NDEL1, NDUFA12, NDUFS6, NOLC1, NOMO1, NOP58, NPHP3, NPM1, NSD3, NSUN3, NUCLEOLIN, NUP58, OGT, OSBPL3, OTUD5, PAFAH1B3, PATL1, PDCL3, PDGFA, PENK, PGAP3, PGM5, PHC1, PHC2, PIK3C2B, PLAC8, PLTP, PLVAP, PMEPA1, PNISR, POGLUT2, POU2F1, PPP1CA, PPP4R2, PREX1, PRKAR2A, PRKCH, PRMT2, PSMC2, PTBP1, PTPN4, PTPRF, PTPRJ, PTPRS, PYGL, RAB5C, RAD54L, RALY, RAP2C, RBBP7, RCAN3, RFTN2, RGS5, RHOB, RNF114, RNF185, RNF38, RPL3, RPL8, RPL9, RRAGA, RUSC1, SELENOK, SEMA3E, SETBP1, SH3BGR, SHC4, SLC6A1, SMARCC1, SMPDL3A, SND1, SNRPD1, SNW1, SOCS4, SOD2, SPATA17, SPTY2D1, SRRT, SSB, ST6GALNAC2, SUSD1, TAPT1, TAX1BP1, TBC1D23, TBCE, TCF25, TCP11L1, TDP2, TERF2, TIMM10, TMEM126B, TMEM181, TMEM39A, TMOD3, TMTC4, TNNC1, TOB2, TOM1, TOR1A, TP53RK, TRAF3IP2, TRAF7, TRIM4, TSC22D3, TSFM, TTC27, TTC3, TXNDC17, UBE2V1, USP21, VCL, WARS1, WASHC3, WFS1, XIAP, YPEL5, YTHDC2, ZBTB38, ZCCHC10, ZDHHC9, ZFP91, ZKSCAN8, ZNF300, ZNF713
Column: 1297-9716-44-120-S3.xls-Hoja1-Unnamed_2
Caption: representing 285 unique genes, as a result of the bacterial challenge (see Additional file **3**)  Additional file 3Differentially expressed transcripts. Table showing chip ID, gene name, fold change and Bayes Factor value of transcripts differentially expressed in swine mesenteric lymph-nodes  Click here for file

Genes (14): CD180, CD1A, DAB2, EIF4H, ENPP6, F13A1, HLA-B, HLA-DRB5, HSPA1B, HSPH1, IL16, LPCAT2, NCOR2, PSMC2
Column: 1297-9716-44-120.nxml--Gene
Caption: Real-time quantitative PCR (qPCR) assays were performed as previously described [**1**]  Microarray data validation by qPCRFold change1 dpiCD180CD1ADAB2EIF4HENPP6F13A1HLA-BbHLA-DRB5bHSPA1BaHSPH1IL16LPCAT2PSMC2TRAC

Paper: PMC4028780
